Paper: PMC8402150
Source: Rummagene, which extracts columns of genes from supplementary tables. Genes are given as human symbols even where the study used another organism, and not in the table's order.

Column: sensors-21-05267.nxml--Function
Caption: function, the two algorithms operate independently. The results of the optimization are summarized in **Table 3**  Comparative simulation results of FA and FFA for the 12 benchmark test functionsF1FFAF2F3F4F5F6F7F8F9F10F11F12
Genes (10): F10, F8, F11, F5, F7, F9, F2, F3, ATP5PF, F12
